Paper: PMC6717325
Source: Rummagene, which extracts columns of genes from supplementary tables. Genes are given as human symbols even where the study used another organism, and not in the table's order.

Column: 12967_2019_2049_MOESM1_ESM.xlsx-Selected_mRNA-ID
Caption: and without tumor recurrence through independent t-tests with p-value adjusted through the BH method [**1**]  Additional file 1. Differently expressed genes (lncRNAs, miRNAs and mRNAs) selected between CA patients with and without tumor recurrence
Genes (182): APBB1IP, AQP6, ARG1, ASCL5, ASPSCR1, BGLAP, BIRC3, CA6, CALHM6, CCL1, CCL19, CCR2, CCR5, CCR8, CD180, CD209, CD226, CD274, CD28, CD300A, CD300LF, CD4, CD80, CDKN1C, CHRNA6, CHRNA9, CIITA, CIMAP1D, CLC, CLEC4E, CLEC7A, COL11A2, COL9A3, CPA3, CRTAM, CXCL10, CYBB, CYSLTR1, DAND5, DCST1, DCST2, DOK2, EDAR, ENO3, ENPP6, EVI2B, EVX2, FAM186A, FGF19, FGFR4, FGFRL1, FOXP3, FOXQ1, FPR1, FUT1, FXYD5, GBP4, GBP5, GGPS1, GIMAP7, GNG4, GNGT2, GPR135, GPR141, GPR65, GPR83, GRAMD1A, HLA-DMB, HLA-DOA, HLA-DPB1, HLA-DRA, HLA-DRB1, HLA-DRB5, HMGA2, HOXA3, HOXB5, HOXB8, IDO1, IGSF6, IL10RA, IL21R, IL2RA, IL2RB, INSL4, IRF2BP2, IRF4, ITGA4, ITK, ITM2A, JAG2, KCNJ9, KCNN3, KCTD12, KCTD19, KIF12, KISS1, KLK2, KLRC1, KRTAP5-9, LAX1, LEMD1, LGR5, LILRB1, LILRB2, MDM4, MLXIPL, MMP1, MMP12, MNX1, MSRB2, NAT16, NKD1, NKD2, NKPD1, NPIPB11, NPIPB12, NR2E1, NR6A1, NUGGC, P2RY10, PABPC1L, PAN3, PAX6, PHGDH, PLEK, PNMT, POLR2F, PPP1R16B, PPP2R2C, PRKCB, PRPF40B, PRR4, PRSS33, PSG9, PSORS1C2, PTGS1, PTRH1, PYCR2, PYHIN1, RAB42, RASGRP1, RGR, RHPN1, RS1, RXFP4, SAMSN1, SCX, SERPINB7, SH2D1A, SIGLEC10, SLAMF1, SNTB1, SPO11, SRCIN1, STX11, SYCE1L, TAAR6, TEX22, TFEC, TH, TIGIT, TLR7, TLR8, TMEM156, TMEM178A, TMEM40, TMPRSS5, TNFRSF17, TNFRSF9, TNIP3, TOR1AIP2, TPD52L1, TRAF5, TRPV1, UBE2E3, UNC5C, UPK3B, VNN2, WFS1, ZNF219, ZNF366, ZNF487
